Source: Rummagene, which extracts columns of genes from supplementary tables. Genes are given as human symbols even where the study used another organism, and not in the table's order.

Genes (709): A1BG, A1CF, A2M, AADAC, AAMDC, ABCB4, ABCC3, ABHD14B, ACAA1, ACAA2, ACADM, ACADVL, ACAT1, ACOX1, ACSL1, ACSM2A, ACSM2B, ACTA2, ADH1A, ADH1B, ADH1C, ADH4, ADH5, ADI1, ADK, AEBP1, AFM, AGR2, AGT, AGXT, AHSG, AIF1, AIG1, AIMP2, AK3, AKAP12, AKR1C1, AKR1C2, AKR1C3, AKR1C4, AKR7A3, ALAS1, ALB, ALDH1A1, ALDH2, ALDH6A1, ALDOB, ALG5, ALKBH7, AMBP, ANG, ANGPTL3, ANGPTL4, ANXA1, AOPEP, AOX1, APCS, APOA1, APOA2, APOA4, APOA5, APOB, APOC1, APOC2, APOC3, APOE, APOF, APOH, APOM, AR, AREG, ARF4, ARF6, ARG1, ARHGAP29, ARHGDIB, ARID4B, ARL6IP5, ARPC1B, ASCL2, ASGR1, ASGR2, ASL, ASS1, ATF5, ATP1B1, ATP1B3, ATP5F1A, ATP6V0D1, AZGP1, BAAT, BCHE, BEX3, BGN, BHMT, BKGD, BLCAP, BNIP3, C19orf33, C1QA, C1QB, C1QC, C1R, C1S, C2, C3, C4BPA, C4BPB, C5, C6, C8A, C8B, C8G, C9, CA2, CADM1, CALD1, CAMTA1, CAPZA1, CAT, CAVIN2, CCDC80, CCL14, CCL20, CCL4, CCL5, CCN1, CCN2, CCNL1, CCT6A, CD14, CD151, CD24, CD302, CD36, CD3D, CD44, CD52, CD5L, CD7, CD74, CD81, CDO1, CDX1, CEACAM5, CEBPB, CEBPD, CES1, CES2, CFB, CFH, CFHR1, CFHR3, CFHR4, CFI, CHMP4B, CHURC1, CIAO2A, CIDEB, CKB, CKS2, CLDN3, CLDN4, CLDN7, CLEC1B, CLEC4G, CLEC4M, CLU, CMC1, CMPK1, CNBP, COL18A1, COL1A1, COL1A2, COL3A1, COL4A1, COL4A2, COL5A1, COL5A2, COL6A2, COL6A3, COMP, COTL1, COX20, COXFA4L3, CP, CPB2, CPS1, CRHBP, CRP, CSDE1, CST7, CTH, CTHRC1, CTSL, CWC15, CXCL2, CXCR4, CYB5A, CYP27A1, CYP2A6, CYP2A7, CYP2B6, CYP2C8, CYP2C9, CYP2D6, CYP2E1, CYP3A4, CYP3A5, CYP4A11, CYP4F3, CYSTM1, DAD1, DCN, DCXR, DDAH1, DDIT4, DDT, DECR1, DEFB1, DEPP1, DGAT2, DGCR6L, DHRS4L2, DNAJB9, DNAJC15, DNASE1L3, DNM2, DPM3, DPYS, DUSP2, DUSP6, DYNLT1, EBP, EBPL, ECH1, ECHDC2, ECHS1, ECI2, EHHADH, EI24, ELF1, ELF3, ELOC, EMP2, EMP3, ENO3, EPB41L4B, EPCAM, EPHX1, ERP29, ERRFI1, ETFA, ETFB, EVA1A, EVL, F12, F2, FABP1, FABP5, FAH, FAM107B, FAM133B, FBP1, FCER1G, FCGR3A, FCGRT, FCN2, FCN3, FDCSP, FGA, FGB, FGG, FGGY, FGL1, FKBP5, FLNA, FMC1, FMO3, FMO5, FN1, FNIP1, FTCD, FUOM, FXYD1, FXYD2, FXYD3, G0S2, G6PC1, GABARAPL1, GADD45B, GADD45G, GAMT, GATM, GC, GCSH, GDF15, GJB1, GLRX, GLUD1, GLUL, GLYAT, GNG11, GNLY, GNMT, GOT1, GOT2, GPI, GPS2, GPT2, GPX2, GPX3, GRHPR, GSN, GSPT1, GSTA1, GSTA2, GSTO1, GSTZ1, GTF3A, GYPC, HAAO, HADH, HAGH, HAMP, HAO1, HCST, HDHD5, HDLBP, HERPUD1, HEXB, HGD, HINT2, HLA-DPA1, HLA-DPB1, HLA-DQA1, HLA-DQB1, HLA-DRA, HLA-DRB1, HMGA1, HMGCS2, HMGN3, HMOX1, HNRNPAB, HNRNPF, HP, HP1BP3, HPD, HPN, HPR, HPX, HRG, HSD11B1, HSD17B10, HSD17B11, HSD17B6, HSPA1A, HSPA9, ID1, ID3, IER3, IFI27L2, IGFBP1, IGFBP2, IGFBP4, IGFBP5, IGFBP7, IL6ST, IL7R, INSIG1, INSIG2, IQGAP2, ISG20, ITIH1, ITIH2, ITIH3, JCHAIN, KDELR1, KHK, KLF9, KLK1, KLRB1, KNG1, KRT19, LAMP2, LAMTOR1, LAPTM5, LARP1B, LARP4B, LATS2, LCAT, LEAP2, LECT2, LEPROTL1, LGALS1, LGALS3, LIFR, LIPC, LMAN1, LMAN2, LRG1, LRRC75A, LSM4, LUM, LYZ, MACROH2A1, MAFF, MAP1LC3A, MARCKS, MARCKSL1, MARCO, MASP2, MAT1A, MCEE, MCRIP2, MDK, METRN, METTL26, MGMT, MGP, MGST1, MGST2, MICOS10, MIEN1, MMP14, MOB1A, MOCS2, MPC1, MPC2, MRFAP1, MRPL12, MRPL24, MRPL34, MRPL55, MRPS12, MRPS25, MS4A6A, MSMO1, MSRB2, MT-ATP8, MT1A, MT1E, MT1F, MT1G, MT1H, MT1M, MT1X, MT2A, MTCH2, MYCBP2, MYH9, MYL9, MYO1B, MZB1, N4BP2L1, NAMPT, NDFIP1, NDUFA5, NDUFB3, NDUFC2, NDUFS2, NDUFS7, NDUFV2, NDUFV3, NHERF2, NHP2, NIT2, NNMT, NR0B2, NR1I3, NR3C1, NTHL1, NUCB1, OAT, OCIAD1, OIT3, ORM1, ORM2, OS9, PABPN1, PAH, PAPSS1, PC, PCK1, PCK2, PCNP, PDK4, PEBP1, PEMT, PGLYRP2, PGM1, PGRMC1, PHB1, PHGR1, PHLDA2, PHYH, PIK3R1, PIPOX, PLA2G2A, PLAC8, PLG, PLIN2, PLP2, PLPP3, PMM1, PNKD, POLDIP2, POLR1D, POLR2C, POLR2F, PON1, PON3, POR, POSTN, PPP1R15A, PPP1R16A, PPP1R1B, PPP2R5A, PPP2R5C, PRAP1, PROC, PROSER2, PRSS3, PSMA2, PSMD7, PSME2, PTGR1, PTP4A1, PTPRC, PUF60, PXMP2, PYCARD, PYURF, QDPR, QTRT1, RALY, RAMP1, RAMP3, RAP1B, RARRES2, RBCK1, RBIS, RBM7, RBP4, RBP5, RCL1, RDH16, RDX, REL, RGCC, RGN, RGS1, RHOB, RHOD, RIDA, RND3, RNF43, RPS4Y1, RRAGA, RSL1D1, S100A10, S100A14, S100A6, SAA1, SAA2, SAA4, SAR1B, SAT2, SCARB2, SDC1, SDC2, SDC4, SDF2L1, SDHC, SDHD, SDS, SEC11C, SEC63, SELENOM, SELENOP, SEPHS2, SERPINA1, SERPINA4, SERPINA5, SERPINA6, SERPINA7, SERPINC1, SERPINE1, SERPINF1, SERPINF2, SERPING1, SF1, SFN, SFPQ, SGK1, SH3YL1, SHBG, SHD, SIGIRR, SKA2, SLC25A1, SLC25A33, SLC25A4, SLC25A47, SLC27A2, SLC27A5, SLC2A2, SLC40A1, SLCO1B1, SLPI, SMCO4, SMIM14, SMIM19, SMIM22, SNF8, SNRPD1, SOCS3, SOD1, SOD2, SORD, SPARC, SPINK1, SPINT2, SPP2, SRGN, SRP9, SRSF6, SRSF9, ST6GAL1, STARD10, STK4, STOM, SULF1, SULT2A1, SUN2, SUPT4H1, SURF4, SUSD3, TAGLN, TAT, TAX1BP1, TCEA1, TCEA3, TCIM, TDO2, TECR, TF, TFF3, TFPI, TFPI2, TFR2, TGOLN2, THBS2, THY1, TIMM8B, TIMP1, TIMP3, TM4SF4, TM4SF5, TMEM141, TMEM176B, TMEM205, TMEM219, TMEM220, TMEM37, TMT1A, TMUB1, TMX4, TNFAIP3, TNFSF10, TOB1, TOR1AIP2, TPM1, TPM2, TSC22D1, TSHZ2, TSPAN6, TSPAN7, TST, TSTD1, TTC36, TTR, TUBA1C, TUBB4B, TYMP, UBE2B, UBL3, UGP2, UGT2B10, UGT2B15, UGT2B17, UGT2B4, UGT2B7, UGT3A1, USO1, USP8, VAMP5, VCAN, VIM, VPS28, VPS29, VTN, WSB1, XBP1, YPEL5, YWHAQ, ZBTB20, ZBTB44, ZFAND5
Column: ADVS-9999-e76142-s001.xlsx-Supplementary_Table_5-Gene; ADVS-13-e76142-s002.xlsx-Supplementary_Table_5-Gene

Paper: PMC13336374
